Gene lists read by software from the paper's tables and supplementary files (Rummagene). Names were converted to human gene symbols, whatever the organism studied; row order is not kept.

Genes (5): DNAJC8, PAK4, PLK1, RPS27L, SRSF2
Column: 1756-8935-4-19.nxml--Primer; 1756-8935-4-19.pdf-4-Primer
Caption: cDNA encoding full-length TCEA**1**  Primers used for cloningTCEA-1ForwardReversePAK4RPS27LSRSF2PLK1DNAJC8

Genes (185): ACOX1, ADAP2, ALKBH3, AMOTL2, ANAPC11, APEX1, APEX2, APOBEC3C, APTX, ARID3B, ASXL1, AURKA, AURKB, BBX, BCKDK, BCL11A, BCL7C, BEND5, CAMK1D, CAMKK1, CASK, CAT, CCDC28A, CCDC32, CCNB3, CDC42SE1, CHCHD2, CHORDC1, CHTOP, CIMAP1D, CLIC5, CSNK1G2, CSNK2A1, CSNK2A2, CSPP1, CSRP2, CWF19L2, DDX6, DFFB, DNAJC19, DNAJC8, DNTT, DUSP15, EDF1, EHHADH, EIF1AY, ELOF1, ERI1, EXOSC3, FARSA, FCF1, FEN1, FGF12, GABARAP, GCC1, GLIPR2, GSK3B, GTF2I, GTSF1, H2AC18, H2AC20, H2AC21, H2BC21, HMGB2, HMGN1, HMGN3, HP1BP3, IFIT5, KCTD18, KLC2, LAMC1, LARP1, LARP4, LATS1, LCE3D, LLPH, LSM4, MAGEB4, MAP2, MAPKAPK3, MAPKAPK5, MBD5, MCTS1, MED29, MED30, METAP2, METTL1, METTL13, MOB3C, MRPL19, MTMR1, MZT2B, NDUFA3, NEK7, NHP2, NOL7, NOP16, NUDT1, OARD1, OCEL1, ORC6, PAK4, PHYH, PIN4, PLK1, PLSCR1, POLB, POLR3C, PPIL2, PPP1R14A, PRKAG2, PRKRA, PRPF8, PRR15, PRR16, PSIP1, PSMB1, PSMD4, PTPN7, PUS7L, QKI, RAD51AP1, RASGRP2, RASL11B, RBM22, RBPMS, RGS3, RGS8, RIT2, RMC1, RPL22, RPL31, RPL36A, RPL39L, RPL41, RPS27L, RPS28, RWDD2B, SHC3, SIRT5, SMNDC1, SNRPA1, SNURF, SOX5, SPACA9, SPANXN4, SPRR4, SRP19, SRPK3, SRSF1, SRSF2, SRSF5, SSBP3, STAU1, STK40, SYTL2, TAF1B, TCEA1, TCEA2, TCP10L, TEAD4, TGIF2LX, TMA7, TP53I3, TRIR, TRPT1, TTLL7, TWF1, UBA3, UBD, UBE2E2, UBE2S, UFD1, UNG, UTP23, UTP4, VCX3A, VCY, VRK1, WAC, WDR5, WIPF1, ZCCHC17, ZSCAN32, ZSCAN5A
Column: 1756-8935-4-19-S4.XLS-subcellular_localization-Unnamed_5
Caption: 29% in both fractions (see Additional file 3, Figure S3A, B; see Additional file **4**)  Additional file 4Subcellular localization of SET domain-containing SETD6 and SETD7 substrates represented in Additional file 3, Figure S3  Click here for file

Genes (279): ABCF2, ADD1, ADH7, ADSS1, AHCY, ALDH7A1, AMMECR1, AMOTL2, ANAPC11, ANKH, APEX2, APIP, APOL2, APRT, ARFIP1, ASCL3, ASPA, ASRGL1, ASS1, ATP23, ATP5MK, AURKB, AURKC, BATF3, BAZ2B, BCAT1, BCL2L11, BCL2L14, BET1L, BLOC1S5, BMF, BMX, C1orf174, C2orf15, C9orf72, CCNB3, CD3D, CD7, CDC7, CEND1, CENPQ, CHD2, CHEK2, CHMP6, CHORDC1, CHURC1, CIAO2B, CIAO3, CIMAP1D, CKM, CLEC7A, CLTA, COMMD7, CRYBA1, CRYBA4, CSAG1, CT45A1, CUTC, DBF4B, DCTD, DCTPP1, DCUN1D3, DFFB, DNAL4, DNPH1, DUSP12, DUSP18, DYNLRB2, ECHS1, EDC3, EIF4EBP3, ELOF1, ENKUR, EPHA3, ERAS, ERH, ESRRG, ETNK1, EXOSC3, FAH, FAM241A, FOXP1, FRMD8, FTH1, FXYD7, GALNT3, GAPDH, GATD1, GIMAP5, GLIPR2, GLO1, GLRX2, GNG4, GOSR1, GRB10, GSTA1, GSTA3, GSTM3, GSTM5, GSTO1, GSTT2, GTSF1, H2AC18, H2BC17, H2BC21, H2BC5, H2BC9, H3-3B, HDHD2, HES6, HIGD2A, HINT1, HINT3, HOXA1, HPD, HSD17B10, HSPBP1, HSPE1, IFITM3, IGLL1, IKBIP, IMPA2, ISOC2, ISY1, ITGB3BP, KCTD15, KCTD18, KCTD6, KCTD7, KDM4D, KLHL29, KLRC3, LATS1, LEMD1, LITAF, LMO4, MAGEA3, MAGEB2, MAP2K3, MBD5, MBIP, MECR, MED9, MKNK1, MLX, MRPL27, MT1M, MTAP, MUCL3, MYL6B, NDEL1, NDUFB6, NEK6, NEK7, NIF3L1, NME1, NOL6, NOP16, NUBP1, NUDT21, ODF2L, OSBPL11, P2RY11, PCBD1, PCCA, PCLO, PDPN, PECR, PELI1, PGAM1, PGAM2, PGD, PIN4, PLK1, PLSCR3, POLE, POLR3F, POMZP3, PPARA, PPCDC, PPP2R5C, PRKAG2, PRKG1, PRKRA, PRKRIP1, PRR16, PRRC2B, PTS, PYCR2, RAB20, RAB28, RAB32, RAB37, RAB38, RAB7B, RAC1, RAMP3, RASGRP2, RBIS, RBKS, RBM23, RBPMS, RCHY1, RFESD, RIMS3, RIT2, RNF114, RNF4, RNF7, RPA1, RPE, RPL22, RPL23A, RPL29, RPL30, RPL39L, RPP14, RPS27L, RPS6KB2, S100A13, S100A14, S100A7A, SASS6, SAT2, SCD, SEC61B, SERP1, SGK2, SH3TC1, SLC35D4, SMIM7, SMTNL2, SNX1, SOD2, SPANXB1, SPANXC, SPIRE1, SRARP, SRSF12, SRSF8, STAC, STK40, STX8, SULT4A1, TALDO1, TBC1D7, TCEAL8, TCP10L, TFF3, THRA, TMEM242, TMEM268, TMEM31, TOX2, TP53I3, TPI1, TPK1, TRIR, UBD, UBXN10, UCK1, ULK4, UNC119, USP39, VAMP1, VBP1, VCY, VRK1, WDR55, WDR83OS, YAF2, YPEL4, ZAP70, ZMYM5, ZNF280B, ZNF483, ZNF706, ZSCAN1, ZSCAN5A
Column: 1756-8935-4-19-S4.XLS-subcellular_localization-Unnamed_14

Paper: PMC3212905
